Gene lists read by software from the paper's tables and supplementary files (Rummagene). Names were converted to human gene symbols, whatever the organism studied; row order is not kept.

Genes (6): C3 GP2 BAG6 PRB3 SLC25A18 TMEM245
Column: v1.xml-Table_3-Unnamed_1

Paper: PMC4617652
